Paper: PMC11985190
Source: Rummagene, which extracts columns of genes from supplementary tables. Genes are given as human symbols even where the study used another organism, and not in the table's order.

Column: tcr-14-03-1638.nxml-Table_1-Name
Genes (7): CCND1 CCNE1 CDC25A CDK2 CDK3 CDK4 CDKN1A
